Paper: PMC8059275
Source: Rummagene, which extracts columns of genes from supplementary tables. Genes are given as human symbols even where the study used another organism, and not in the table's order.

Column: 12887_2021_Article_2659.nxml--Cytokine
Caption: the SLEDAI-2 K score and levels of different cytokines. Levels of IL-2 (r = 0.**3**)  Correlation between different variables and cytokine levels in cSLErIL-2IL-4IL-5IL-6IL-9IL-10IL-13IL-17AIL-17FIL-21IL-22IFN-γTNF-α
Genes (10): IL2, IL17A, IL5, IL10, IL4, IL17F, IL13, IL6, IL9, IL22
